Paper: PMC9025435
Source: Rummagene, which extracts columns of genes from supplementary tables. Genes are given as human symbols even where the study used another organism, and not in the table's order.

Column: cells-11-01350.nxml--Protein_Target
Caption: expressed proteins are categorized based on genotype and diet (Table 1, Table 2 and **Table 3**)  Differentially expressed plasma proteins dependent on genotype6CkineB7-1BLCGalactin-7ICAM-1MFG-E8ProlactinTRANCEVEGF-B
Genes (5): CD80, CXCL13, ICAM1, MFGE8, TNFSF11
